Gene lists read by software from the paper's tables and supplementary files (Rummagene). Names were converted to human gene symbols, whatever the organism studied; row order is not kept.

Genes (9): ALDH1A1, ALDH1A2, ALDH1A3, ALDH1B1, ALDH2, ALDH3A1, ALDH3A2, ALDH4A1, ALDH7A1
Column: v1.xml-Table_2-mRNA

Paper: PMC3025408
